Paper: PMC4304365
Source: Rummagene, which extracts columns of genes from supplementary tables. Genes are given as human symbols even where the study used another organism, and not in the table's order.

Column: gcc0053-1018-SD7.docx-0-Gene
Caption: Supplementary Information
Genes (9): ADCY8, ASAP1, ASAP2, CAMK4, CPEB1, CPSF3, CYP1A2, POLR2G, SEMA6A

Column: gcc0053-1018-SD5.docx-0-Partner_gene_1
Caption: Supplementary Information
Genes (25): ADAMTS2, ANTXR1, AOPEP, ASAP1, ATXN7, B4GALT2, CCNYL1, CPSF3, CTNNB1, DCUN1D1, DNAH11, EEF2, EPC2, ERBB2, FAM107A, MMACHC, NONO, PARG, PHF3, POLR2G, PTER, RIC8A, SEMA6A, TPPP, UPF3A

Column: gcc0053-1018-SD5.docx-0-Partner_gene_2
Caption: Supplementary Information
Genes (26): ADCY8, ASAP2, BMS1, CAMK4, CDC16, CPEB1, CYP1A2, EML1, ENHO, FHIT, GKN1, KIFAP3, LTBP4, MCCC1, MINPP1, MMACHC, MSRB2, PLAG1, PLOD2, PRUNE2, PTP4A1, RAPGEF5, TERT, TEX264, TFE3, ZSWIM5

Column: gcc0053-1018-SD8.docx-0-Gene
Caption: Supplementary Information
Genes (21): ADAMTS2, ASAP1, ASAP2, ATXN7, CDC16, CPEB1, CPSF3, EPC2, FAM107A, FHIT, GAPDH, KIFAP3, MCCC1, MINPP1, MMACHC, MSRB2, PTER, RAPGEF5, TEX264, TPPP, UPF3A

Column: gcc0053-1018.pdf-0-Symbol
Genes (18): ANTXR1, AOPEP, ASAP1, ATXN7, B4GALT2, CTNNB1, DNAH11, EPC2, ERBB2, MMACHC, PHF3, PLOD2, POLR2G, PTER, RIC8A, SEMA6A, TEX264, UPF3A

Column: gcc0053-1018.pdf-0-Symbol_1
Genes (18): ADCY8, CAMK4, CCNYL1, CDC16, CPEB1, CYP1A2, FAM107A, FHIT, GKN1, KIFAP3, LTBP4, MINPP1, MSRB2, PLAG1, PRUNE2, PTP4A1, RAPGEF5, ZSWIM5

Column: gcc0053-1018.pdf-1-Symbol
Genes (10): ADAMTS2, CPSF3, DCUN1D1, DPP6, EEF2, NONO, PARG, RBM10, TFE3, TPPP

Column: gcc0053-1018.pdf-1-Symbol_1
Genes (9): ACTR3B, ASAP2, BMS1, EML1, ENHO, MCCC1, RBM10, TERT, TFE3
